Paper: PMC12664886
Gene lists read by software from the paper's tables and supplementary files (Rummagene). Names were converted to human gene symbols, whatever the organism studied; row order is not kept.

Column: mmc2.xlsx-RodstoRPE_all-L; mmc2.xlsx-RPEtoRods_all-L
Genes (766): INHBE, WNT4, HSPG2, CXADR, VCAM1, TPH1, SEMA4C, NLGN1, POSTN, F11R, LAMA1, GDF9, IGFL1, BMP4, IL16, ITGAM, IFNG, F2, SEMA3D, LAMA5, MMP7, SLITRK2, BDNF, FAT4, VIP, DLL3, MSTN, IL7, SEMA4A, TCTN1, INHBB, PLA2G2A, MYOC, GPHB5, LTBP1, SLIT1, COL2A1, CTF1, IFNB1, IL6, DEFB1, EDN2, CADM3, CNTF, TNFSF12, SAA1, CCL19, ICAM5, CEACAM6, CD1D, DAG1, WNT5B, IL12B, CXCL2, SFRP1, CCL4, GALP, EFNB3, ADAM11, APLN, TIGIT, EGF, CXCL9, LY9, PGLYRP1, WNT5A, CD47, CFH, F10, CD59, SPON1, ADGRE5, PRL, CPAMD8, AMELY, ANPEP, HRAS, F12, BMP15, SPP1, SLIT2, CCL25, CGA, HSP90AA1, KNG1, MMRN2, BMP5, CD209, S100A8, RNASE2, GZMB, DSPP, LILRB4, IL31, MMP13, DLK1, COL5A2, COL1A2, CCK, NCR3LG1, BMP3, ALB, CLEC2D, IL11, RLN1, EREG, FGF18, PSEN1, C3, GPHA2, NPPA, PSPN, CD34, CXCL14, CCL13, CD200, SERPINE1, WNT7A, LGI2, FGF8, GDF3, ITGA4, CD44, IL18, CXCL10, IGSF11, EPO, COL5A1, SPINK1, APELA, RSPO1, L1CAM, SLIT3, PDCD1LG2, TF, LGI3, LAMA3, FSTL1, COL4A6, ICOSLG, IGFL3, ULBP3, CCL26, PTGS2, ADAM29, COL9A2, IHH, ST6GAL1, COL1A1, DKK1, LGALS1, EDN3, CXCL5, MMP9, IL34, HAVCR1, RSPO4, PTPRZ1, AMH, TNFSF10, MDK, XCL1, PDYN, APP, PDGFD, GDF6, IL17B, MYL9, NXPH1, FGL1, CX3CL1, COMP, OSTN, ADAM9, FGF19, SEMA6D, FNDC5, SEMA4D, REN, FGF16, ADAM2, NTNG2, GSTP1, IGF2, ARF1, IFNA13, MRC1, PTPRC, PIP, EDA, OXT, CSF3, DNAJB11, EFEMP1, NCAM1, CDH1, CLCF1, RBP4, AMELX, INHBC, CD2, GPI, IL3, EFNA5, YBX1, PGF, ALCAM, PTDSS1, AGT, RBP3, FCN2, IL15, TCN1, WNT10A, FGF3, EDN1, PLA2G10, SCT, MSMP, DSG2, SPX, HEBP1, CD24, SERPINA1, JAM3, RARRES2, SNCA, F7, CD80, BMP7, NPPC, CD6, GDF11, CD274, RGMA, FGF6, FBLN1, COL4A2, RLN2, SELPLG, CYTL1, CHAD, B2M, EPGN, CD99, HSP90B1, SEMA4G, CXCL16, CRP, PTH, TGFB1, IGF1, SEMA3F, HHLA2, PCSK9, GAD1, CCL20, CD22, APOB, IFNK, SFTPA1, LAMC2, LGALS9, LRFN3, NPVF, ALKAL2, EFNB2, ANGPTL2, SERTAD1, WNT11, IL33, SFRP2, VEGFC, PDGFA, TFF3, GNAS, CD160, ROBO1, CALR, IL24, VEGFA, COL9A1, TRH, COL14A1, DSG1, SOSTDC1, GREM1, GAS6, FGF2, PTPRK, CD84, WNT3A, PRND, NPS, CD244, LAMC3, GAL, IL21, FGF5, TAC3, WNT9B, PVR, CXCL17, CD14, HGF, TGM2, NRXN1, SPON2, ANXA1, ALKAL1, PDGFB, RPS19, TG, LRFN5, LRPAP1, PROK2, MST1, C1QTNF1, PDGFC, NTN4, ADIPOQ, AMBN, NECTIN2, NMB, CSF1, TAC4, GDNF, ANGPT2, CXCL1, SOST, CSHL1, COL3A1, EPCAM, FGF22, IAPP, CNTN4, NID1, RAET1L, HP, IL5, CLEC2A, SIRPB2, RGMB, TIMD4, CD5L, DCN, PECAM1, CCL3L3, GRP, AHSG, IL17C, PODXL2, TIMP1, LGI4, RELN, FGF13, ULBP1, MFNG, NTNG1, TIMP2, BTLA, MMP2, NTRK3, ROBO2, IL17F, DLL1, MUC7, CEL, PLTP, DKK2, MICB, PDPN, ADAM12, CCL2, SCGB1A1, NMU, NRTN, CXCL11, AANAT, SLAMF6, PNOC, GPC3, NLGN4X, LAMB2, NECTIN4, S100A9, FGF20, C1QB, FGF14, SLAMF7, NRG1, ADAM7, EFNA2, TSLP, COL9A3, SST, ICAM4, CXCL6, ANGPT4, SCGB3A2, CIRBP, PTH2, ADAM17, CNTN2, SEMA3B, IL19, GNAI2, SFTPD, ANOS1, SIRPA, OMG, GDF15, WNT2, NRG2, A2M, TNF, ICAM1, TSHB, DEFB103B, NELL2, SELP, LAMB1, CD96, KLRB1, F8, INSL3, TNFSF15, AGRP, WNT7B, NTS, NECTIN1, RAET1E, SERPING1, IFNL3, MADCAM1, AFDN, COLQ, TGFA, EFNB1, GHRL, GRN, F11, FGF1, CNTN1, SLAMF1, BMP2, JAM2, IL10, TNFSF18, SELE, SLITRK5, CRLF1, MMP1, APOE, LPA, NPY, DSC3, ADAM28, TIMP3, CEACAM8, CLEC11A, HBEGF, CCL5, ADGRB1, TAC1, ANGPTL3, CALCA, IL12A, FGF17, NGF, COL8A1, RAET1G, MATN1, ICAM2, NLGN3, DEFB103A, KMT2E, JAG1, SIRPG, PLG, CTHRC1, LIF, ICAM3, CD48, BAG6, RTN4, HCRT, CD55, NTN3, FGF23, WNT2B, ANGPTL1, ENHO, CCL17, VASP, F9, ALOX5AP, NODAL, CEACAM1, NID2, COL4A1, EFNA1, FN1, UCN2, MLN, SCGB3A1, ANGPT1, CCL8, SEMA5A, PSAP, C1QA, NUCB2, CD58, PTHLH, IL4, ADCYAP1, DHH, ITGA9, UCN, PTN, SFTPA2, NRG3, RLN3, RSPO3, ITGAL, FGF7, TFPI, PLAU, PENK, ECM1, ENAM, SEMA6B, CXCL3, AREG, CGN, MELTF, CRTAM, F13A1, LTB, IL27, SERPINF1, LRRC4C, LRRC4, PLAT, WNT16, IL1B, CFP, VWF, TNFRSF14, NPNT, ADAM15, CD9, DKK4, POMC, TNFSF9, NXPH3, FASLG, BTC, C5, ASIP, GDF7, BSG, IL1A, CAMP, FCER2, TFF2, SERPINE2, PMCH, CXCL13, IL1RAPL1, IL13, DSC2, SEMA6A, CD38, JAML, CALM2, LEP, SLITRK6, IFNL1, CP, FGF12, LIPH, CD86, CNTN6, IL1RN, BMP8B, C4A, GIP, CLEC2B, CD52, FZD8, FGF10, CCL24, FGF9, NLGN2, WNT3, VIM, SEMA4B, TGFB2, ARTN, FAM3C, MUC1, GLG1, BMP6, CRIPTO, APOD, PCNA, COL4A3, CD226, NRG4, BGN, ANXA2, PROS1, NTN1, IL26, TNC, C4BPA, SLPI, IL25, MMP12, CD40LG, HMGB1, SEMA3G, FSHB, HDC, CCL16, IL23A, ITGB1, AVP, WNT9A, JAG2, FGF21, GHRH, QRFP, LACRT, INSL5, CALCB, CSF2, FBN1, NDP, CCL3, LGALS3, COL4A5, SHANK1, SECTM1, LIN7C, CCL28, LAMA2, C4B, CCL22, RPH3A, SEMA3E, IGFBP4, ICOS, VCAN, LTA, ITGB2, LIPC, ADM, WNT8A, NECTIN3, IFNW1, NXPH2, ADAM23, LGALS3BP, HRG, GNRH2, VEGFB, IL22, PRG4, DLK2, THBS1, GAST, SDC2, SEMA3C, LY86, TNFSF11, EBI3, KITLG, CD70, PTPRM, PYY, CXCL8, GDF5, TNFSF8, EPHA4, KISS1, HAS2, DLL4, NAMPT, CADM1, ITGAV, NTF3, TNFSF4, SEMA7A, LEFTY2, KLRF1, CD28, IFNA5, VTN, ADAM10, COL11A1, SLITRK1, CCL23, WNT10B, CD40, LCN2, LGI1, THPO, MFGE8, RSPO2, VEGFD, SLITRK3, SERPINC1, XCL2, LPL, MICA, CCL18, LRRC4B, MCAM, LTBP3, MIF, AZGP1, WNT6, NPPB, TNFSF13B, MEPE, SLURP1, CD177, INHBA, ULBP2, SEMA3A, LTF, IL20, TGFB3, PROK1, BMP8A, CXCL12, SELL, DSC1, OSM, UCN3, ADM2, PODXL, PROC, EFNA3, PTMA, COL5A3, CALM3, GNRH1, IL2, COL18A1, IFNL4, CD200R1, IBSP, AGRN, CRH, THBS2, FAM3D, INHA, SHH, TNFSF14, CALM1, NMS, ZP3, CLEC4G

Column: mmc2.xlsx-RodstoRPE_all-R; mmc2.xlsx-RPEtoRods_all-R
Genes (1105): ADORA1, ABCB5, LAMP2, LRP6, P2RX7, GRIA1, ASGR2, LPAR2, ROBO3, GPC6, NPFFR1, SLAMF6, DSG3, TBXA2R, FCN1, APP, CCR7, LPAR6, MYLK3, CD27, HNF4A, ITGA1, CSF2RB, BMPR1B, LILRB1, CD151, PTGER4, TAS1R1, CCR9, CDH15, GRM2, TYROBP, FCGR3A, TNFRSF21, NRXN2, FCER1A, FIBCD1, ANO6, LPAR4, AVPR1A, ITPR2, ADCY1, GABRA1, RYK, RYR1, ADGRL2, ABCE1, RTN4R, NR3C1, RXRA, FBLN5, VTN, OXGR1, MLNR, CD14, MRC1, TMEM205, CD247, HTR3D, OSMR, ITGAL, CD200, IL1R2, JAML, GRIN3B, CXCR4, PLXND1, ITM2B, TSPAN1, NCOR2, ABCA10, GABBR1, TNFRSF19, IL6R, ALK, RNF43, GFRA3, PTPRG, SIGLEC7, GPIHBP1, S1PR3, CNTNAP1, RXFP4, GABRR2, CHRM1, GABRE, LTB4R2, TRPM4, ST14, ACKR1, ABCC5, RARB, ENG, ACVRL1, MSN, TRPM1, FCGR3B, DYSF, HCRTR2, NR5A1, GPR35, EPHA5, TPBG, LAMP3, ACKR5, ITGB1, NECTIN3, IL1RAP, RIPK1, IGF1R, DCHS2, P2RY13, ANPEP, NFASC, NRCAM, RTN4RL1, RTN4RL2, NCAM1, FGFR3, TNFRSF12A, F2RL1, TNFRSF8, CHRM4, PDE2A, GABRG3, ICOS, GRIK2, CD200R1L, RORB, ITGA7, IL20RB, PRLHR, TRPV1, TAS1R2, LAG3, NPFFR2, IL5RA, RXRG, CFC1, SSTR3, RARG, SIGLEC1, CCKAR, ITGAE, TNFRSF10A, RIPK2, P2RX2, GRM8, NLGN2, GALR1, NR5A2, HHIP, PDE6B, RSPO2, CHRNB1, P2RY14, PLXDC2, TNFRSF1B, PLXNA4, NOTCH2, IL17RB, NCOA3, EPHB1, CHRFAM7A, LRP11, ABCA7, ANTXR1, ICAM1, TNFRSF4, ADRA1A, PITPNM3, ITGA5, FGFR4, CD58, AXL, GRM4, FLT1, FPR2, CD5, TRADD, GP1BB, RIPK3, MCAM, FAS, CD80, HRG, ADGRB3, PTGIR, EPHB6, NMUR2, GUCY1B1, ANO1, CD19, PAQR5, CNTFR, EGFR, CMKLR2, CRHR2, GABRA3, SCARF1, HRH4, NTSR1, GRIK1, FAT4, SDC2, CRLF3, GFRAL, NR1H4, JAM2, CNTN5, ENPEP, IL1RAPL1, ABCC9, MPL, TLR7, ADIPOR2, CCR2, ITGA4, DPP8, FCAR, IFNGR2, NPR1, NLGN4X, ITGA6, HTR6, EDA2R, NBR1, LRFN5, CD86, L1CAM, PLSCR4, CLEC2D, NR1D2, PDE6D, HCRTR1, HTR1F, THRB, SLC16A1, ROR1, DPP6, GPR17, GRIN2B, MYLK4, ABCC1, FLOT1, SIGLEC10, RHBDL2, FOLR2, RXRB, MC2R, GABRR3, IL10RB, LIFR, FZD6, GABRB3, CD226, BCAM, EFNB1, OXTR, GPC5, VCAM1, ADRB2, ITGA9, TIGIT, GRIN2A, NPR2, GRIN2D, IL33R, FPR1, GRIK3, ENPP3, ITGB8, GHR, NMUR1, ABCG1, ABCC11, ALOX5, CD320, GPC3, LRFN3, ABCC2, CCR8, CTLA4, MARCO, ITGB6, PTCH1, IL31RA, THBD, MR1, FZD5, APLP2, GABBR2, ENPP2, GRIA2, KIT, GABRG2, HCAR1, CLEC1B, GLG1, EPHA6, LTK, GPER1, HTR2C, CD55, EMP2, TIE1, TSHR, PHEX, IL3RA, DRD5, HTR2A, RXFP2, KLRG1, ATRN, IL27RA, MYLK, PIGR, CLEC14A, PVRIG, IL1RN, ADGRG1, GLRA3, CD53, ROBO4, HTR3A, CAV1, TEK, MAG, ADAM11, CHRM5, CD48, CD47, GABRG1, GP6, TGFBR2, SMAP2, PDGFRB, NR4A1, ROBO1, NR1H3, IL12RB2, FFAR1, GFRA2, LGR5, ESRRB, ADAM10, GPR183, GCGR, HMMR, LAMA4, GABRA2, IL20RA, XCR1, LPAR3, CADM3, PLXDC1, SIGMAR1, MRGPRX2, SUCNR1, P2RY2, NTRK2, IFNGR1, NTNG2, HBEGF, IGFLR1, PTGER3, NRP2, ERBB4, TRPM2, ABCG2, HTR4, CD7, CAV3, GNRHR, PTPRC, JAM3, NR1H2, CD36, STYK1, LGR6, PTPRB, NPY2R, GPR12, P2RX3, CD1C, PTGFR, DRD2, P2RY6, ADAM17, CD3E, GAS1, ADRB3, ADRA1D, SLAMF7, GALR2, TAS1R3, NGFR, SORL1, HTR1B, EFNB3, CSPG4, INSR, PPARG, KDR, GRIA4, CD163, ROR2, HTR7, EPHA8, CNGB1, CD4, SCARB1, F2RL3, CCRL2, NPTN, VDR, ITGA8, GPR18, CHRNE, DDR1, RET, MSLN, IGF2R, IL12RB1, PTAFR, PTK7, FLT3, BTLA, GRID2, IL13RA1, CDH3, LRP4, CDON, ITGAD, FPR3, F2RL2, LTB4R, S1PR2, LPAR1, PTPRJ, FCER2, ITGAX, PROCR, EDNRA, VIPR1, MADCAM1, TLR8, CMKLR1, BMPR1A, ITPR1, AGTR2, CNTN1, SCN8A, NPY1R, KLRF1, F11R, UNC5C, GPRC6A, NR2F2, DSG4, RAMP1, MCHR2, GPR55, ITGB1BP1, CXCR1, NR4A2, LRP5, TMIGD2, GABRA6, LRP8, RYR3, ESRRG, EFNB2, FZD10, ACKR4, GHRHR, PTCRA, TMEM67, KISS1R, BCAP31, CDH2, IL17RA, NECTIN1, GPC1, SCARB2, GRM7, CHRNA9, CD33, NLGN1, TLR4, TREM2, QRFPR, NEO1, P2RY10, PDE6A, GPR3, THBS1, DDR2, CXCR5, AGTR1, CD3D, ITGAM, CLEC4M, PTPRM, FGFRL1, GPR156, ATP6AP2, GRIN3A, CHRNA5, HNF4G, IL15RA, BAMBI, ABCB10, TRPV3, CXCR2, PDE4D, CHRND, TFRC, GJC1, IFNAR2, LEPR, OXER1, KCNJ15, TRPC7, ROBO2, ABCA1, CHL1, THRAP3, PLXNC1, TNFRSF17, RARA, ITGA11, NR3C2, PDE1B, PDE10A, IL13RA2, CDH23, GIPR, CD200R1, LTBR, ERAP2, ESR2, BOC, CEACAM8, GJA1, P2RY4, C5AR1, TNFRSF10B, CHRNB4, GRM5, CD84, CD79A, ADRA2C, AGER, TNFRSF14, OPRM1, EPHA3, RORC, FZD3, SRPRB, ADGRL1, NT5E, IL2RG, CSF2RA, PGRMC1, ESRRA, SLAMF1, TLR6, FCGR2B, GLRA2, GUCY1A1, NR1I3, ACVR1B, CXCR3, CD44, ENPP1, AVPR1B, STRA6, TLR10, EPCAM, IL18RAP, ASIC3, MUSK, CD6, P2RY11, HCAR2, IL2RB, CLEC4E, NOTCH1, AGRN, GLRB, CR1, NKTR, FCGR2A, VIPR2, IGLL5, DSC1, PTPRF, CD1E, SELL, PLD2, NPSR1, TGFBR1, NISCH, ERBB2, ITGA2, IL17RC, UNC5A, GRIN1, OCLN, ERBB3, TNFRSF11B, P2RX1, ADRA2A, ABCC3, EPHB4, IL18R1, GABRA4, ADAM15, NTNG1, CCR3, PDCD1, NRXN3, BDKRB1, HPN, PGLYRP2, GPR84, PPARA, KEL, BRS3, SCTR, GPRC5A, CD244, GRM3, GPR65, TACR1, PGLYRP3, GABRD, IL6ST, TREM1, AMHR2, ADORA2B, P2RY8, CCKBR, HTR2B, ADRA1B, KLB, KLRF2, TRPM7, LRRC4, ANXA1, CADM2, ANTXR2, MC4R, GABRB1, TNFRSF10D, ITGA2B, PTH2R, TRPM5, CFTR, ADGRL3, FZD7, KLRB1, CRHR1, HAVCR1, CRLF2, CHRNA3, TFR2, ITGB4, BTN3A1, GLRA1, GPR151, THRA, APLP1, CALCR, TLR2, PDE3B, IDE, CD22, EPHA2, TYRO3, CD276, IL22RA1, CCR4, SELE, FFAR2, PDE6C, PDE6H, ASGR1, CCR5, DCHS1, DPP7, CD300LB, MC1R, FZD9, SSTR5, MTNR1B, P2RX6, GUCY2F, CD82, TRPV4, IL21R, MGRN1, ADGRE5, MERTK, COLEC11, PDE4B, NCOR1, AMFR, TRHR, CDH11, CNR1, ACVR1, GPR37L1, S1PR4, ITGAV, DRD3, ERAP1, CELSR1, CD40, CHRNB3, IL17RE, GRIK5, LDLR, TRAF2, TLR3, TRPM3, ENO1, HTR5A, HAS2, FGFR2, FZD4, DIP2A, SDC4, CD46, GUCY2D, GPC4, C5AR2, APCDD1, LRP1, CNGA3, PGR, ITGB2, HRH3, P4HB, PROKR1, SDC3, CHRNG, ART1, DSG2, FRZB, CR2, GPR37, ITPR3, IL1R1, CXCR6, SIRPG, NTRK1, PLAUR, PTPRS, LILRB2, HRH2, PDE1C, CKAP4, FAP, CD59, CD180, STX1A, ADORA2A, S1PR1, NECTIN2, CHRM3, GRM6, CDH5, SSTR1, FCGRT, CLEC2B, CCR1, COLEC12, ACVR2A, PTPRN, NRBF2, FZD8, HTR3C, AVPR2, NTRK3, TGFBR3, PRLR, MAS1, TNFRSF13C, GALR3, PPARD, CD81, LPAR5, COL13A1, IFNAR1, GFRA4, CRCP, SIRPA, AMIGO1, IGFBP3, DPP4, FSHR, CUBN, KL, PLGRKT, TRPC3, SRPRA, P2RX5, PILRA, TNFRSF9, CD209, SIGLEC5, EPHA4, HTR1E, PLXNB1, NOTCH4, NR0B1, ABCB6, RORA, PLXNB3, HTR3E, PTCH2, AHR, CADM1, GPC2, RGMB, GPR63, ABCB7, EDAR, RGR, PDGFRA, CELSR2, APLNR, TRPM8, CD2, KIR3DL1, SMO, NR1I2, ICAM3, PGLYRP4, CHRNA4, EPHA7, OLR1, VSIR, VTCN1, ACKR3, BMPR2, CFC1B, KREMEN2, JMJD6, FRS3, GPR19, ADIPOR1, VLDLR, NCR2, PLXNA2, NECTIN4, OPRD1, ICOSLG, GABRR1, CD207, CCR10, LINGO1, CASR, SDC1, ALCAM, CD63, TAAR2, PDE3A, CX3CR1, HAVCR2, DSCAM, CXADR, RYR2, ZP3, CHRNA2, ABCB1, GABRP, FZD2, IL23R, CHRNA6, MST1R, STAB2, HRH1, PLXNA1, CD96, LANCL1, DRD4, NOTCH3, FOLR1, IFNLR1, RACK1, C1QBP, TRPC6, RAMP2, PTH1R, CNTN2, AIP, FFAR3, CD274, FFAR4, PLA2R1, RPSA, CD248, CD69, TNFRSF1A, RAMP3, GRM1, FCGR1A, CHRM2, ACVR2B, LRP2, TRAF3, ICAM2, AR, LGR4, DSC3, NRP1, SIGLEC9, GABRQ, TRPV2, GABRB2, SELP, ADAM22, F3, LRRC4C, GRIA3, PLSCR1, IL2RA, CD93, PECAM1, IL22RA2, CD74, MYLK2, CRIPTO, GRPR, S1PR5, CHRNA1, GPBAR1, ADRA2B, OPRL1, RXFP1, TRPC5, NPR3, GRIN2C, LAYN, CYSLTR1, KCNJ10, CYSLTR2, ICAM5, GLP1R, DCBLD2, M6PR, MCHR1, PLXNB2, CD72, OPRK1, SLC16A7, ADRB1, TRPV6, CD1D, HFE, ABCC10, LAMP1, EPHA1, ANXA4, PLXNA3, CRLF1, NCR3, CD8A, EPHB3, C3AR1, TNFRSF25, MMP24, CHRNA10, CNR2, THY1, TACR3, CDH1, PLG, SORT1, LSR, CSF1R, GFRA1, GP1BA, CD160, NCAM2, F2R, CD40LG, GUCY2C, CEACAM1, KLRK1, DCC, ITGB5, ABCC6, ADAM23, KREMEN1, LBP, LAIR1, TNFRSF18, ABCC8, PTPRK, GPR39, CLEC2A, CNTNAP2, ABCB11, TNFRSF13B, TNFRSF10C, ADCYAP1R1, CHRNB2, P2RY1, NR6A1, ACVR1C, PTGDR2, HTR3B, OGFR, ABCC4, PTGDR, IL10RA, TRPA1, CHRNA7, EDNRB, NR2F1, CRTAM, CUL5, GJB1, PROKR2, IL7R, DRD1, PTGER2, NRXN1, NPY5R, TNFRSF11A, CSF3R, ESR1, NCR1, CNTN4, ABCB4, SORCS3, GPR135, PVR, GRID1, IGFBP5, PDCD10, ZNRF3, PRTG, PDE11A, PTGER1, PDCD1LG2, CNGA1, PTPRD, LY9, SCN5A, MET, CD28, P2RX4, CD9, DSG1, PTPRZ1, SLC40A1, CD38, FLT4, ITGA3, UNC13B, P2RY12, NR0B2, CD8B, HCAR3, PDE6G, GPR143, GRIK4, GABRA5, PDE1A, IL11RA, PANX1, CD3G, CALCRL, NMBR, ITGA10, ITGB7, ANXA2, DAG1, FCER1G, TACR2, CD79B, ATP1A3, EPOR, EPHB2, LRRC4B, ACE2, PDCD6, TLR9, TLR1, UNC5D, NCSTN, SELPLG, UNC5B, IL4R, VASN, FGFR1, NLGN3, CCR6, NTSR2, FZD1

Column: mmc2.xlsx-RodstoRPE_Up_LRI_p_val_0_05-R
Genes (41): DDR2, NEO1, ITGAV, FGFR1, CSF1R, ABCA1, PTPRZ1, CDH3, TRPV4, PLXNA2, IFNAR2, RYR3, CD276, NECTIN3, INSR, NOTCH1, ITGB1BP1, APLP2, LDLR, AMFR, ANTXR1, F3, EGFR, SCARF1, APP, LRP1, RYR2, CDH1, TGFBR3, HRH2, CD58, CXADR, PLXNB1, IL6R, COLEC12, SORT1, IL17RA, ITGB4, PTPRM, ITGA9, PDE1C

Column: mmc2.xlsx-RodstoRPE_Down_LRI_p_val_0_05-R
Genes (13): MGRN1, SLC16A1, RGR, SDC4, ENPP2, KIT, PDGFRB, ESRRG, LRP1, MERTK, ERBB4, SDC2, DPP7

Column: mmc2.xlsx-RPEtoRods_Up_LRI_p_val_0_05-R
Genes (19): NCAM1, ITGB1, VLDLR, ITGB5, ENO1, ITGAV, PPARD, LINGO1, NLGN4X, SLC40A1, ITGA6, PPARA, EPHA3, LRP2, UNC5C, BMPR1B, NECTIN1, GUCY2F, SDC4

Column: mmc3.xlsx-MetaLigand-R
Genes (97): ESRRG, GUCY2F, CD47, SORT1, THRAP3, SDC2, AMFR, TRPM7, RORB, INSR, PDE4D, TRPV1, RACK1, PDE6A, ANXA4, UNC13B, TACR1, RPSA, EPHA3, NBR1, COLEC12, APLP2, LANCL1, ABCA10, VLDLR, FZD3, SCARB2, PDE6B, PPARD, ADAM17, PDE6G, GUCY2D, PTCH1, CD46, NCOR1, LRRC4C, IDE, ADGRL1, ESRRB, RTN4RL1, PPARA, VIPR2, GIPR, GRM1, CNGA1, MYLK, RORA, PDE6D, NCOA3, IL3RA, NR6A1, RIPK1, ABCG1, SIRPA, TRPC3, LRP6, NTNG2, NEO1, GPC6, NLGN1, THRB, UNC5C, GABRR3, IGF1R, ESR2, NCAM1, PTPRF, GABRB3, NR3C2, ACVR2A, ADAM10, IFNAR1, NR1D2, NR4A2, CUL5, CD276, ITGB1, ANTXR2, LRP4, NECTIN1, IGF2R, NFASC, ABCC1, NKTR, LINGO1, BMPR2, GRIK5, NR3C1, DRD4, ITGAV, LIFR, CADM2, CDH2, NPTN, ABCB7, NLGN4X, CNGB1

Column: mmc3.xlsx-MEBOCOST-R
Genes (12): SLC6A6, NR3C2, SLC20A2, SLC16A1, SLC38A3, GABRB3, NR1D2, SLC1A2, NR3C1, LRP2, PPARA, SLC7A5
